Gene lists read by software from the paper's tables and supplementary files (Rummagene). Names were converted to human gene symbols, whatever the organism studied; row order is not kept.

Genes (20): HK1, GATA1, TPI1, SLC4A1, GPI, SPTB, ANK1, EPB41, AK1, SEC23B, KCNN4, PGK1, EPB42, RHAG, PIEZO1, SPTA1, KIF23, NT5C3A, G6PD, KLF1
Column: fimmu-11-01309.nxml--Gene
Caption: anemia and iron overload. The most relevant genetic basis of CHAs are shown in **Table 1**  Genetic basis of congenital hemolytic anemiasSPTA1SPTBSLC4A1ANK1EPB42EPB41SPTA1/ SPTA1LELY SPTA1/ SPTB SPTB/SPTBPIEZO1RHAGKCNN4G6PDPK-LRGPITPI1HK1PFK-M PFK-LPGK1NT5C3AAK1CDAN1 C15ORF41SEC23BKIF23GATA1KLF1

Paper: PMC7324678
